Paper: PMC6565679
Source: Rummagene, which extracts columns of genes from supplementary tables. Genes are given as human symbols even where the study used another organism, and not in the table's order.

Column: 41467_2019_10487_MOESM6_ESM.xlsx-Suppl_Data_3-Supplementary_Data_3_Methylation_quantitative_trait_loci_meQTLs_for_known_or_new_replicated_CpG_sites
Caption: boxes with differential methylation either in cis or trans (for details see Supplementary Data **3**)  Supplementary Data 3
Genes (15): ABCG1 APOBEC3H CLMP CPT1A DHCR24 FCRL6 IRS2 KDM2B MAN2A2 MYO5C RBM20 RNF145 SLAMF1 SREBF1 VMP1

Column: 41467_2019_10487_MOESM7_ESM.xlsx-Suppl_Data_4-Unnamed_1
Caption: initial 20 met the present MR criteria and were tested by MR (Supplementary Data **4**)  Supplementary Data 4
Genes (13): ABCG1 APOBEC3H CPT1A DHCR24 IRS2 KDM2B MAN2A2 MYO5C RBM20 RNF145 SLAMF1 SREBF1 VMP1
